Paper: PMC9410213
Gene lists read by software from the paper's tables and supplementary files (Rummagene). Names were converted to human gene symbols, whatever the organism studied; row order is not kept.

Column: life-12-01270.nxml--Unnamed_0
Genes (10): SERPINE1, IL7, SFXN1, CCL11, CXCL10, CXCL8, IL6, IL13, C3, VEGFA
